Paper: PMC8184816
Gene lists read by software from the paper's tables and supplementary files (Rummagene). Names were converted to human gene symbols, whatever the organism studied; row order is not kept.

Column: 41598_2021_91530_MOESM2_ESM.docx-0-Gene_Symbol
Caption: recent review37 resulting in a total of 90 B12-related genes (Additional file 2: Table **S1**)  Supplementary Information 2
Genes (88): TCN2 TXNDC9 PGA3 ABCD4 PRELID2 METAP1D LXN DUT METAP2 SCP2 SHMT2 ALB GGH CD79A PON1 MTR METAP1 HRH2 FUT2 GAST MMAB CSN1S1 NTSR1 CD4 ACOT7 MMUT CBL ATP4A PANK1 FTH1 CTH HTN3 MMACHC FADS1 UBIAD1 CP ALDH1L1 ACLY CBS MVK CUBN CASR CS LMBRD1 MBP ATP4B GNMT SLC27A4 FPGS FUT6 HAT1 PGC HES2 MTHFR TNFAIP1 HPR MS4A3 MMAA TF CD320 SDS SLC27A1 ATP12A ADAMTS2 THUMPD2 LIN9 GYPA IFITM2 TRDMT1 TYMS NDUFAB1 HBE1 TFRC PGA4 PEMT MTRR TGM5 LRP2 PNLIP FTL TCN1 CLYBL AMN F3 CRP MMD MMADHC HP

Column: 41598_2021_91530_MOESM2_ESM.docx-2-Gene_Symbol; 41598_2021_Article_91530.nxml--Gene_symbol
Caption: recent review37 resulting in a total of 90 B12-related genes (Additional file 2: Table **S1**)  Supplementary Information 2
Genes (25): CLYBL TCN1 CBS CD4 MBP FPGS LMBRD1 MTR LXN METAP1 CRP LRP2 PEMT ADAMTS2 TCN2 MVK TF ATP12A NTSR1 ABCD4 CSN1S1 SLC27A4 CUBN FUT6 NDUFAB1
